Paper: PMC4705636
Source: Rummagene, which extracts columns of genes from supplementary tables. Genes are given as human symbols even where the study used another organism, and not in the table's order.

Column: 40659_2015_Article_60.nxml--Node
Caption: hub nodes. Ten DEGs were considered as hub genes, such as FN1 (fibronectin 1), COL1A**2**  Top genes with high node degrees in PPI networkFN1COL1A2DCNCTSSCOL3A1COL1A1CD163C1QBLUMPTPRC
Genes (10): COL3A1, CTSS, LUM, C1QB, CD163, COL1A2, FN1, COL1A1, DCN, PTPRC
